Paper: PMC7758837
Gene lists read by software from the paper's tables and supplementary files (Rummagene). Names were converted to human gene symbols, whatever the organism studied; row order is not kept.

Column: v1.xml-Table_1-Disease_entity
Genes (7): EIF4G1 LRRK2 PARK7 VPS35 PRKN SNCA PINK1
